Paper: PMC13760255
Source: Rummagene, which extracts columns of genes from supplementary tables. Genes are given as human symbols even where the study used another organism, and not in the table's order.

Column: v1.xml-Table_2-Nearest_gene
Genes (5): FBXL20, HLA-DQB1, SHROOM3, THBS3, UBE2Q2

Column: v1.xml-Table_3-Tissue
Genes (22): ADAM15, AGPAT1, C4A, C4B, CCDC158, CDKL2, FBXL20, FDPS, GPANK1, HLA-DQA1, HLA-DQB1, HLA-DRB1, HLA-DRB5, MSTO1, NEU1, SCAMP3, SLC50A1, SSR2, STBD1, THBS3, VWA7, YY1AP1

Column: j-krcp-25-430-Supplementary-Table-2.pdf-4-Mapped_gene
Genes (5): ASH1L, CLK2, ENTREP3, MTX1, SCAMP3
